Paper: PMC8894262
Gene lists read by software from the paper's tables and supplementary files (Rummagene). Names were converted to human gene symbols, whatever the organism studied; row order is not kept.

Column: mmc7.docx-0-Official_Gene_Symbol
Genes (7): VPS36, SLC27A2, ALOX5, PTGS2, ALOX12, ALOX15, GABARAP
